Paper: PMC10344863
Gene lists read by software from the paper's tables and supplementary files (Rummagene). Names were converted to human gene symbols, whatever the organism studied; row order is not kept.

Column: 41420_2023_1544_MOESM2_ESM.xlsx-Sheet1-Supplemental_Table_2_RT-qPCR_primer_sequences
Caption: FADD, and the necroptotic signaling component mixed lineage kinase domain-like protein (MLKL) [Supplementary Table **S2**]  Supplemental Table 2
Genes (13): FADD, IL18, IL1A, IL1B, IL33, MLKL, NLRP3, PRKCA, TNFRSF10A, TNFRSF10B, TNFRSF10C, TNFRSF10D, TNFSF10
